Paper: PMC8775816
Source: Rummagene, which extracts columns of genes from supplementary tables. Genes are given as human symbols even where the study used another organism, and not in the table's order.

Column: ijms-23-00626.nxml--Unnamed_0
Caption: in 0.3% H2O2. Sections were incubated with primary antibody, under the conditions detailed in **Table 6**  Antibody conditionsNOP10NHP21/2000NOP56TERF1TERF2TERF2IPKi67ERαERβPRAR
Genes (6): NHP2, NOP10, NOP56, TERF1, TERF2, TERF2IP

Column: ijms-23-00626.nxml--Antibody
Caption: in 0.3% H2O2. Sections were incubated with primary antibody, under the conditions detailed in **Table 6**  Antibody conditionsNOP10NHP21/2000NOP56TERF1TERF2TERF2IPKi67ERαERβPRAR
Genes (7): AR, NHP2, NOP10, NOP56, TERF1, TERF2, TERF2IP
